Paper: PMC7955664
Source: Rummagene, which extracts columns of genes from supplementary tables. Genes are given as human symbols even where the study used another organism, and not in the table's order.

Column: 13054_2021_3503_MOESM3_ESM.docx-0-Supplementary_Table_1_S1_List_of_all_proteins_antibody_IDs_and_full_protein_names
Caption: where samples were vertically incubated for 30 min before centrifugation for 15 min at **2**  Additional file 3: Supplementary Tables 1–7 (Tables S1–S7)
Genes (175): ACVR1, ACVR1C, AK5, ALDOC, AMER2, APC2, APP, AQP4, ARPP21, ATP6V1G2, AVP, BAALC, BCAN, BTBD17, C11orf87, C1QA, C1QB, C1QL2, C2orf80, C5, C9, CACNG3, CACNG8, CAMK2G, CASKIN1, CCL18, CFB, CFI, CHRNB2, CLEC7A, CNTNAP4, CREG2, CSPG5, CXCL1, DIRAS2, DLL3, DSCAM, ELAVL3, ENO2, ERC2, ERMN, FABP7, FAM181B, FCN1, FCN2, FCN3, FEZF2, FRMPD4, GABRA1, GABRA5, GABRB2, GABRG1, GALNT17, GAP43, GDAP1L1, GFAP, GPM6A, GPM6B, GPR26, GPR37L1, GRIA2, GRIN1, GRIN2A, GRM1, GRM3, HAPLN2, HIF1A, HIF3A, HPCA, HRH3, HSPA4, HTR2A, HTR2C, IFNG, IL10, IL12A, IL1A, IL1B, IL4, IL6, JPH3, KCNA1, KCNC1, KCNF1, KCNJ9, KCNQ3, KCNV1, KIF3C, KIF5A, KLK6, LDHA, LHFPL3, LRRTM4, LRTM2, MAPT, MASP1, MASP2, MBP, MCHR2, MEPE, MMP9, MOG, NCAN, NEFH, NEFL, NETO1, NEUROD2, NEUROD6, NKAIN2, NPTX1, NR2E1, NRXN1, NTSR2, OLFM1, OLIG1, OLIG2, OPALIN, OPCML, PACSIN1, PCDHA5, PCDHGB1, PCDHGC5, PDYN, PNMA2, POU3F2, PRRT2, PTPN5, PTPRD, RASL10A, RPH3A, RTN1, S100B, SCN2A, SEZ6, SLC12A5, SLC17A6, SLC17A7, SLC1A2, SLC32A1, SLC35F1, SLC39A12, SLC4A10, SLITRK1, SNCB, SOX11, SPP1, SPTAN1, SPTBN1, STMN4, STX3, SV2A, SYN1, SYT1, SYT11, TBR1, TGFB1, TGFB2, TMEM132D, TMEM151A, TMEM59L, TNF, TNNI2, TNNT2, TPH1, TRIM9, TTC9B, TUBB1, VCAM1, VEGFA, VEGFB, VEGFC, VSTM2B, VWC2L, VXN, ZDHHC22
